Paper: PMC7013943
Source: Rummagene, which extracts columns of genes from supplementary tables. Genes are given as human symbols even where the study used another organism, and not in the table's order.

Column: materials-13-00316.nxml--Name_of_Concrete
Caption: The AVPs A, L, α, and A300 for the tested concretes are given in **Table 8**  The air void parameter valuesC1CA1C2CA2C3CA3C4CA4
Genes (7): C3, CA1, CA4, CA3, C2, C4A, CA2
